Paper: PMC10911386
Source: Rummagene, which extracts columns of genes from supplementary tables. Genes are given as human symbols even where the study used another organism, and not in the table's order.

Column: aging-16-205497-s002.xlsx-Sheet1-Supplementary_Table_4_Tumor_stemness-related_gene_set
Genes (89): IKZF1, GADD45B, CHD9, CHD8, KAT5, SMARCD1, CHD3, LRWD1, ACTL6A, ZNHIT1, INO80B, PIWIL4, CHAF1A, INO80, RAD54B, INO80E, CXXC1, ARID2, CHD2, BAZ2A, HMG20B, SRCAP, SMARCE1, ARID1A, DMAP1, TFPT, INO80C, RAD54L2, CHD6, SETD6, DPF2, RB1, SMARCA1, BPTF, ATAD2, ACTR5, HCFC1, EP400, SMARCC1, GADD45G, DPF3, CHD4, NFRKB, SMARCC2, NASP, SMARCD2, CHD1L, ZRANB3, TOP2B, CTCF, ZHX1, HLTF, MYBBP1A, YY1, PHF10, CTBP1, PSIP1, VPS72, SMARCD3, ERCC6, ING3, NCOA2, BAHD1, ACTB, BRMS1, DEK, SMARCA5, CHD7, RUVBL1, INO80D, CHD1, RSF1, ACTR3B, RUVBL2, MTA3, SMARCAL1, MBD5, CHAF1B, TOP2A, MTA1, BRD4, MBD6, HELLS, PHF19, MYO1C, ATRX, SMARCAD1, GADD45A, ACTR6

Column: aging-16-205497-s002.xlsx-Sheet1-Unnamed_1
Genes (39): ASAP1, FGFR3, SEMA3C, PDGFRB, ACSL4, PRKCD, YWHAZ, FZD5, SULT1C2, PLCB1, CLDN1, BACE2, ITGB5, THBS1, FABP5, ARPC5L, DNAJA4, GSTP1, ADCY3, GRB7, WEE1, CCNB2, ELF3, DKK1, UBD, CLDN4, ACSL3, SOX9, BAK1, LINGO1, CSNK1E, CYCS, SMAD5, DDR1, MMP11, ROBO2, MERTK, TCF7L2, SEMA4G

Column: aging-16-205497-s002.xlsx-Sheet1-Unnamed_2
Genes (70): FMO4, APCS, ABCG5, MASP2, NQO2, HRG, RARG, UGT2B7, C6, ESR1, AOX1, CYP7A1, PIK3C2G, CYP3A4, CYP3A7, ALDH8A1, CLDN2, RBP5, PIK3C3, F11, ABCB1, CYP8B1, MASP1, ABCB4, FMO3, FKBP5, CYP2C8, MAOA, GSTA1, ALDH6A1, C8A, GADD45B, C8B, ABCB11, NR1I2, APOA5, SAA4, SOD1, SERPINC1, ALDH1L1, GADD45A, SLC10A1, GSTM1, APOC4, SNAI2, GYS2, F9, HNF4A, SULT2A1, DUSP1, ACSL5, NR1I3, MYLK, KLKB1, MAP3K5, UGT2B15, CDKN2A, PPARGC1A, CYP1A2, MAP2K2, CD14, ARHGEF15, SLC27A2, CES2, KNG1, ACSL1, C1R, GSTM4, CES1, IGF1

Column: aging-16-205497-s002.xlsx-Sheet1-Unnamed_3
Genes (160): APOA5, ABCB4, CIDEB, ACBD4, SEC14L2, CYP27A1, ETNPPL, SELENOO, CYP4F11, POR, ALDH5A1, BOK, ABCA6, GCDH, NECAB2, PFKFB1, CYP4A11, BHMT2, AOX1, ABCB11, MYRIP, SERPINA10, WNK3, SCP2, GRHPR, EHHADH, SRD5A1, HAGH, ACYP2, CYP3A43, AKR7A3, PNPO, MASP2, CYP4F2, ALAS1, GPT2, ABAT, CPB2, MLYCD, DHRS1, TTPA, CUX2, ADRB2, GNE, CYP4A22, ETNK2, CCL16, KNG1, RORC, MYO1B, CYP2C8, CES2, AADAC, OGDHL, RUNDC3B, TFR2, CTH, BHMT, CCL14, SLC38A3, RDH16, CPT2, AQP9, SELENBP1, PDK4, NAGS, GLYAT, TPRG1, OASL, PIPOX, ABCG8, ACADL, ST3GAL6, ETFDH, EPHX1, PCK1, OTC, HPD, RCL1, HAO1, C8A, AGXT2, FMO4, HJV, SLC16A2, KCNJ8, GPT, ECHDC2, SORBS2, FMO3, HIBADH, MAT1A, SULT2A1, ADH6, BAAT, MPDZ, NUDT6, SLC10A1, ECHDC3, PRAP1, DAO, AGXT, SLC38A4, TST, LECT2, GYS2, ALDH3A2, UGT1A10, SLC22A1, NAT2, DCXR, ECM2, NR1I3, ALDH1L1, SERPING1, ABCA8, CLDN14, KLF9, HADH, F8, GPLD1, BTD, HAAO, CAT, CDC14B, RTP3, GAMT, ADH1A, HSD11B1, MTHFD1, RGN, CYP8B1, ANGPTL3, HSD17B6, BLOC1S1, SULT1B1, SYTL4, DHTKD1, ADH4, AASS, RHOB, SLC2A2, CYP2C9, CYP2J2, COL18A1, AR, ITIH1, CYP4F3, TAT, AFM, SERPINC1, CYP2B6, F12, C6, LDHD, NR1I2, CA5A, RBP5, AZGP1, ALDH6A1

Column: aging-16-205497-s002.xlsx-Sheet1-Unnamed_4
Genes (152): MMP12, MMP9, CCNB1, DSCC1, SPHK1, FOXM1, ATP1A1, PTP4A3, FLVCR1, SLC39A10, KIF20A, CDCA5, HDAC2, SIRAL2, ABCC1, CDCA7, SLC16A3, ORC6, LHFPL2, KIF4A, BUB1B, KIF2C, PTTG1, OIP5, PLP2, MAD2L1, SOX9, PAPLN, ARID3A, CDC7, ELF4, G6PD, BIRC5, PBK, PKM, CENPK, B3GNT5, SASS6, CENPF, DBN1, BACE2, DEPDC1B, ELOVL7, FMNL2, FUNDC1, PNMA1, PAG1, CMTM3, ZNF532, CTBP2, FBXO5, NUSAP1, KIF14, PRKCD, ARHGAP18, CD24, SLAMF8, SELENOM, TPX2, SLC7A7, FHOD3, MKI67, LRRC1, NCK2, UGCG, TMEM51, PDE9A, HK2, NEK2, ETV4, GALNT7, KIF11, CCNA2, TRIP13, TMEM65, ASPM, SLC38A1, H4C3, CCNE1, CEP55, DTL, UBE2C, YBX3, VEGFB, NCEH1, GPD1L, TMED3, MECOM, FDCSP, SMC4, CCNB2, MEP1A, SALL4, ZC2HC1A, MTMR2, MMD, CDC20, FEN1, SYNJ2, MARCKSL1, BCAT1, AURKB, KIF23, SLC1A5, HMGB2, CHST11, PM20D2, DUSP9, LAMB1, TTF2, CDCA7L, B4GALT5, DDR1, RFC4, E2F8, EZH2, RAD51AP1, MARCKS, MCM2, AFP, BARD1, SGO2, LMNB1, JPT1, GLIS2, CDKN3, ANLN, ZWINT, TUBA4A, CKAP4, DLGAP5, SHCBP1, PAFAH1B3, MAPK13, RACGAP1, NDC80, WASF1, AURKA, TOP2A, CENPE, CDC6, S100P, CYBA, TTK, DEPDC1, ASRGL1, ECT2, P3H4, PRC1, SOX4, TNFRSF21, NUF2

Column: aging-16-205497-s002.xlsx-Sheet1-Unnamed_5
Genes (430): ZCCHC8, PLA2G15, WBP11, GJB5, KDM5B, YIPF5, AGAP5, NRF1, SKIL, TNFRSF25, PRNP, IP6K1, SMAD7, MIEF1, HSPH1, TBC1D2B, MERTK, CRY1, PRKCI, RGS1, CLK1, ZBTB10, TFG, CCNH, CAND2, GFPT2, LONRF3, SCAF4, MOAP1, IRS2, MAPK8, PPARD, BCAS2, TMED7, IQCE, AKT3, TNNC2, ALG5, VPS13A, OSBP, DHX29, SLC7A5, TNF, ISCA1, SPOCK2, CYP1B1, SF1, DPM1, MRPS22, APPL2, RUBCNL, POLR2J, JUN, SIAH1, APBA2, LRRC40, WDR48, TMEM47, RABL3, ZBTB35, SON, SPAG1, SLC7A6, PTBP2, SMCP, KIR2DS1, TMEM97, ARHGAP5, IDI1, HDGFL3, TEX30, SRSF7, MPV17, LRIG1, UBE2J1, CIAPIN1, SRCAP, EFCAB6, SRSF5, DES, YLPM1, AGO2, PALS1, NVL, ADCK2, CTSO, RAB1A, DNAJB12, DNAJB9, SAYSD1, TSPYL1, POLR2C, DUSP4, MRPL9, GULP1, TAF9B, PDE4DIP, SYPL1, CHPT1, MED27, THUMPD2, TCF7L2, PGRMC2, SUSD6, SOS2, CSDE1, RGPD5, JMJD6, ITSN2, DHX35, MED21, ZNF419, ZNF223, HNRNPA1, TWF1, RPA1, EIF5, TGIF1, IL18R1, PABPC3, ACVR1B, NR4A3, FGF9, SATB1, GOLGA8A, RPL13, PGK1, SESN1, NOS1, RPAIN, INPP5A, NR4A2, TRAPPC10, DCAF16, PPP2R3C, TRIM23, SPATA2, IVD, EEF1A1, IZUMO4, IPO5, SYNJ2, RGPD8, ENOSF1, SLC25A36, CD6, EPHA4, NBL1, RASA1, KLHL11, MC2R, RPS24, XYLT1, PKN2, CHD7, DIPK1A, YPEL5, PPP1R2, N4BP3, RANBP2, RABGGTB, NELL2, TNFAIP3, EIF1, SRSF3, KLHL21, YTHDC2, CLASP2, CCT6B, DNPEP, DENND5A, PLXDC1, MID2, MID1, GMEB2, RHD, RGPD6, SFPQ, CHMP2B, RANBP10, FILIP1L, GUCY1B1, THOC1, FCF1, ZNF10, ZCCHC14, KCNJ12, MKRN1, COQ8A, LIMK2, POGLUT1, KIR2DS3, EDC4, LDHA, EEIG1, SLC11A2, PCIF1, PDE8A, RPS3A, RMND5A, RNF10, HGSNAT, ELL2, SLC6A13, RGPD4, TRA2B, KANSL2, FGFR1, PSMD12, SVIL, PIAS2, ADAM9, HIPK2, COPS2, DCHS1, BNIP3L, TPP2, ADARB1, S100B, KPNA6, TNFRSF21, ALDH1A2, TMEM184B, RHOQ, BUB1, SSX2IP, ABHD5, TTC9, ZHX3, SLC35D1, EML4, RCAN3, RPLP0, MED9, TSFM, ASB6, TMEM70, PBLD, NAP1L1, TAB2, CACYBP, SRSF6, C1QBP, SYNCRIP, FAIM, AGFG1, PELO, SUCLA2, ZDHHC7, MPP2, CKAP2, KLF9, PPP1CB, CAAP1, AEN, RIF1, SSR3, ATP2B1, PASK, ABCB1, PTGER4, CDCA4, AREG, CTBS, MASP2, SPSB3, GRPEL1, KLF7, RBPJ, CREBBP, CAPN7, ADIPOR1, FKBP11, RRAGB, EMP1, NOP53, GPR107, CDC50B, NOCT, KLHL24, MTHFD2L, MAFF, CXCR3, TSTD2, BTG1, TNPO1, CLK4, SKI, PKIA, MAP4K3, PELI2, SPRY1, ARPP19, VIPR2, CCDC59, PDCD4, ZNF3, SDC2, PDE4B, RANBP6, TAPT1, UBE2D3, PBXIP1, ITGA5, CEBPG, ZMYM2, SFTPB, LTB, POLR1C, APOM, CDR2, GNAI3, CDK5R1, GGA1, CBLB, ETV3, USF2, PAPOLA, KPNA1, ING2, TCEAL4, COPB1, WRN, ABCG1, PIK3IP1, NENF, SOX4, HNRNPUL1, ATG14, SLC25A13, PFN2, SQSTM1, SCML2, MAD2L1, IBA57, GOLGA8G, BAG2, RPS14, SCGB1D2, SLC39A8, ELK3, KDM2A, TPT1, PPP1R13B, RAB26, MED6, SHMT1, EIF4G2, SKP1, GNL3, UTF1, AKAP8, SF3B1, B3GNT3, GABARAPL1, TM9SF1, LPCAT3, PAK1IP1, PPM1D, HTRA1, LRRN3, FXYD5, AMELX, RFC4, PGGHG, MVB12B, BMAL1, THADA, MED14, TACC1, EIF3L, RWDD2A, CCR7, IFRD1, CNOT2, DNAJC2, SNX4, CXCR4, JAM3, MED4, BIRC3, BRAF, USP16, TAF13, TMEM164, ZNF136, CDC37L1, LSR, RORA, ASXL1, MXD4, SNRPA1, ZNF395, PGAP1, ETS2, CFHR2, ESPL1, RNF125, NR3C2, KBTBD2, PNISR, P4HA2, EIF4G1, CDC14A, GNAQ, ADNP2, TSN, RPS20, IL7R, ZBTB18, MSH6, TOE1, PAIP1, DDX3X, PABPC1, LEPROTL1, LMNA, PRUNE2, CD28, GADD45A, TPD52, C6orf62, DKK3, FABP1, MALT1, ZNF154, CD44, EIF4H, POLE3, AP3D1

Column: aging-16-205497-s002.xlsx-Sheet1-Unnamed_6
Genes (121): HACD3, HMGB4, PRMT7, PIGW, RPL34, CEP97, TAF15, MRPL41, DAP, DBN1, APRT, USP49, SNX22, ARL16, ANKRD44, MCM8, BSG, SLC4A5, RAX2, DUX5, PHF5A, NRARP, AGPAT3, PRIM2, RPS9, FKTN, TNIP3, FMC1, CYP4B1, PPM1K, ACTRT1, TPM3, OR1J1, CD96, PDCD7, FAM177A1, KCNJ4, FXR1, AIRE, CRYBB2, ZMAT5, POLR1A, NBPF1, XPNPEP3, TAF1C, EXOC6, FGD2, BCS1L, POFUT3, BRIP1, IKZF4, ZC3HAV1L, CLCC1, MRPL34, HRH4, TMEM156, TLE5, ADCY6, EPG5, OSBPL7, DYNLL2, DMC1, ZFTRAF1, CDKN2D, PSTK, PGF, GNG10, SLX1A, TBCD, DOK3, CELF2, WDR59, SPTBN5, ZNF76, GCLM, CCBE1, IL34, TP53BP2, TIMM44, ZFP42, PARD6G, PARD6B, GTPBP10, BEND3, A1BG, HAUS2, DSCAM, PRKCB, RFX4, PHYKPL, ORC6, ZNF473, ACYP2, GAGE4, TAFA4, PTGR2, ZNF223, HACD4, RCE1, ZNF43, PYGO2, DCTN3, GRM6, SNTN, MAGI3, TRPC4AP, DCAF6, LRRC10, MADD, IL19, BRPF1, EID2B, METTL21A, LETMD1, IL10, RABAC1, GSDMB, DUX4, GP6, SACK1H, DENR

Column: aging-16-205497-s002.xlsx-Sheet1-Unnamed_7
Genes (14): BUB1, CCNB2, CDK4, CDK2, CCNA2, CCNE1, CCNB1, CCNE2, CDC20, FOXM1, CDK1, CDC25A, PLK1, MYBL2

Column: aging-16-205497-s002.xlsx-Sheet1-Unnamed_8
Genes (42): HDAC11, DKK4, TCF7, JAG2, MYC, NOTCH4, WNT5B, CTNNB1, FRAT1, PPARD, FZD8, HEY2, SKP2, HDAC5, NOTCH1, NUMB, HEY1, CCND2, TP53, HDAC2, DKK1, KAT2A, PTCH1, WNT6, LEF1, RBPJ, GNAI1, NCOR2, NKD1, PSEN2, JAG1, AXIN1, DVL2, DLL1, WNT1, FZD1, CUL1, MAML1, NCSTN, ADAM17, CSNK1E, AXIN2

Column: aging-16-205497-s002.xlsx-Sheet1-Unnamed_9
Genes (32): CUL1, NOTCH3, NOTCH1, SAP30, DTX1, KAT2A, NOTCH2, MAML2, WNT5A, PPARD, SKP1, PSEN2, FZD1, TCF7L2, CCND1, WNT2, PRKCA, RBX1, ST3GAL6, FZD5, FBXW11, HEYL, FZD7, DTX4, HES1, DTX2, ARRB1, APH1A, DLL1, LFNG, PSENEN, JAG1
